Paper: PMC11483404
Source: Rummagene, which extracts columns of genes from supplementary tables. Genes are given as human symbols even where the study used another organism, and not in the table's order.

Column: ao4c04528.nxml-Table_2-S_no
Genes (11): BBS9, C2, C9, SUPT20H, C6, C12orf57, C3, C4A, C5, PLAC8, C7
